Paper: PMC10189495 (part 7 of 11)
Source: Rummagene, which extracts columns of genes from supplementary tables. Genes are given as human symbols even where the study used another organism, and not in the table's order.

Column: mmc10.xlsx-wk7_combined-Gene
Caption: S2 and S7, Data S5 and S6, and Tables S4, S5, S6, S7, S8, **S9**  Table S9. Interactor and non-interactor genes in the 19 individual IP and the 9 combined datasets, related to Figure 2
Genes (1472): A2M AARS1 ABAT ABCA1 ABCA13 ABCA3 ABLIM1 ACAA1 ACADM ACAT1 ACAT2 ACLY ACOT7 ACOT8 ACOX3 ACSL3 ACSL4 ACTA1 ACTB ACTBL2 ACTG1 ACTN4 ACTR10 ACTR1A ACTR1B ACTR2 ACTR3 ACVR1B ACVR2A ADAM10 ADAM12 ADCY8 ADD1 ADD2 ADD3 ADGRL1 ADGRL2 ADGRL3 ADH5 AFDN AFG3L2 AGAP1 AGAP3 AGPS AHCY AHSA1 AJM1 AK1 AKAP12 AKAP5 AKAP9 AKR1A1 AKR1B1 AKR1C1 ALB ALCAM ALDH18A1 ALDOA ALDOB ALDOC ALK ANK1 ANK2 ANK3 ANO2 ANXA2 ANXA5 ANXA6 AP2A1 AP2A2 AP2B1 AP2M1 AP2S1 AP3B1 AP3B2 AP3D1 AP3M1 AP3S1 APC2 APLP1 APLP2 APP ARAP1 ARF1 ARF4 ARF6 ARG1 ARGLU1 ARHGAP1 ARHGAP39 ARHGDIA ARID3A ARID3B ARL3 ARL6IP1 ARL6IP5 ARL8A ARL8B ARPC1A ARPC2 ARPC3 ARPC4 ARPC5 ARPC5L ARVCF ASIC1 ASTN1 ATAD3A ATAD3C ATAT1 ATIC ATL1 ATP1A1 ATP1A3 ATP1B1 ATP1B3 ATP2A2 ATP2B1 ATP2B2 ATP2B3 ATP2B4 ATP2C1 ATP5F1A ATP5F1B ATP5F1C ATP5F1D ATP5IF1 ATP5MF ATP5PB ATP5PD ATP5PO ATP6AP1 ATP6V0A1 ATP6V0C ATP6V0D1 ATP6V1A ATP6V1B2 ATP6V1C1 ATP6V1D ATP6V1E1 ATP6V1F ATP6V1G1 ATP6V1G2 ATP6V1H ATP8A1 ATP8A2 ATP9A AUH AZGP1 BAIAP2 BANF1 BASP1 BCAM BDNF BMPR2 BNC2 BRINP3 BRSK1 BTBD1 BTBD10 BTBD2 BTF3L4 BTN2A1 C12orf57 C19orf53 C1QBP C1orf35 C3 C4A CACNA1E CACNA2D1 CACNA2D2 CACNB1 CACNB3 CADM1 CADM3 CALM1 CALML5 CALR CAMK2A CAMK2B CAMK2D CAMK2G CAMKV CAMSAP3 CAND1 CANX CAP1 CAPN5 CAPRIN1 CAPZA1 CAPZA2 CAPZB CARMIL3 CASK CASP14 CAT CBARP CCP110 CCT2 CCT3 CCT4 CCT5 CCT6A CCT7 CCT8 CD200 CD47 CD59 CD81 CDC42 CDC42BPB CDC42BPG CDC50A CDC5L CDH2 CDSN CELSR3 CENPV CEP131 CEP135 CEP170 CEP97 CFL1 CFL2 CHCHD3 CHCHD6 CHD3 CHMP1A CHMP2A CHMP2B CHMP3 CHMP4B CHMP5 CIRBP CKAP4 CKAP5 CKB CKMT1A CLASP1 CLASP2 CLIC1 CLIP1 CLIP2 CLIP4 CLSTN3 CLTA CLTB CLTC CMAS CMIP CNDP2 CNNM4 CNP CNR1 CNRIP1 CNTF CNTN1 CNTNAP1 CNTNAP5 COPS2 COPS3 COPS4 COPS5 COPS6 COPS7A COPS7B COPS8 CORO1A CORO1C CORO2A CORO2B COTL1 CPE CRABP1 CRBN CRIP2 CRMP1 CS CSNK1G1 CSNK1G3 CSNK2A1 CSNK2B CSTA CTBP1 CTNNA2 CTNNB1 CTNNBL1 CTNND1 CTNND2 CTSD CTTN CWC15 CXADR CYC1 CYFIP2 DAAM1 DAPK1 DBN1 DBT DCD DCHS1 DCLK1 DCLK2 DCTN1 DCTN2 DCTN3 DCTN4 DCTN5 DCX DCXR DDAH2 DDOST DDX1 DDX3X DDX56 DECR2 DHCR7 DHX30 DHX9 DISP2 DLAT DLG4 DLG5 DLST DNAJA1 DNAJA2 DNER DNM1 DNM1L DNM3 DOCK6 DOCK7 DPYSL2 DPYSL3 DPYSL4 DPYSL5 DSC1 DSC3 DSG1 DSP DST DSTN DTD1 DYNC1H1 DYNC1I2 DYNC1LI1 DYNC1LI2 DYNLL1 DYNLL2 DYNLRB1 DYNLT1 ECEL1 ECH1 ECHS1 EDIL3 EEF1A1 EEF1A2 EEF1B2 EEF1G EEF2 EFHD2 EHD1 EHD3 EIF2S1 EIF2S2 EIF2S3 EIF4A1 EIF4A2 EIF5A EIF5B ELAVL1 ELAVL2 ELAVL3 ELAVL4 ELOB ELOC ELOF1 EMD ENAH ENO1 ENO2 ENY2 EPB41 EPB41L1 EPB41L3 EPB41L5 EPHA3 EPHA4 EPHA5 EPHA6 EPHA7 EPHA8 EPHB1 EPHB2 EPHB3 EPRS1 EPS15L1 ERC1 ERC2 ERH ERP29 ESD ETFA EWSR1 EZR FABP5 FAM167A FAM171A1 FAM171A2 FAM171B FAM89A FAM89B FARP1 FARSA FASN FAU FBXO41 FBXW11 FCF1 FDPS FGF13 FH FICD FKBP4 FLG FLG2 FLII FLOT1 FLOT2 FMNL2 FMR1 FN3K FRY FRYL FSCN1 FSD1 FTSJ3 FXR1 FXR2 FYN G3BP2 GAB2 GABARAPL2 GABRA3 GANAB GAP43 GAPDH GAPDHS GDAP1 GDAP1L1 GDI1 GDI2 GFRA1 GFRA2 GGA3 GGH GIT1 GIT2 GLO1 GLRX GLRX3 GNA11 GNA13 GNAI1 GNAI2 GNAI3 GNAL GNAO1 GNAQ GNAS GNAZ GNB1 GNB2 GNB4 GNG2 GNL2 GNL3 GOLGA3 GOLGA7 GOT2 GPC2 GPHN GPI GPRIN1 GPS1 GRB2 GRID1 GRIP1 GRN GSK3B GSN GSTP1 GTF2B GTF2I GTPBP4 H1-0 H1-10 H1-2 H1-3 H1-4 H1-5 H2AC4 H2AX H2AZ1 H2BC15 H3-3A H3-4 H4C1 HACD3 HADHA HADHB HAL HBB HCN2 HCN3 HCN4 HECA HERC2 HGS HINT1 HIP1 HIP1R HK1 HLA-A HLA-C HM13 HNRNPA1 HNRNPA2B1 HNRNPC HNRNPD HNRNPF HNRNPH1 HNRNPH2 HNRNPH3 HNRNPK HNRNPL HNRNPM HNRNPR HNRNPU HNRNPUL1 HP1BP3 HPX HRAS HRNR HS6ST1 HS6ST2 HSBP1 HSD17B10 HSD17B12 HSD17B4 HSP90AA1 HSP90AB1 HSP90B1 HSPA12A HSPA4 HSPA5 HSPA8 HSPA9 HSPB1 HSPD1 HSPE1 HSPE1-MOB4 HSPH1 HUWE1 HYOU1 IDH1 IDH2 IFNGR1 IGF1R IGF2BP1 IGF2BP2 IGF2BP3 IGFBP5 IGLL5 IGLON5 IGSF3 IGSF8 IL1RAP IL6ST ILF2 ILF3 IMMT INA IPO5 IQSEC1 IQSEC2 IRGQ ISL1 ISLR2 IST1 ITFG1 ITGB1 ITM2B ITM2C ITPR3 ITSN2 JAK1 JAKMIP1 JAKMIP2 JAKMIP3 JUP KARS1 KCTD7 KCTD8 KHDRBS1 KIAA1549 KIDINS220 KIF21A KIF21B KIF2A KIF5A KIF5B KIF5C KIRREL3 KLHL26 KLHL42 KPLCE KPNA6 KPNB1 KPRP KRAS KRT1 KRT10 KRT14 KRT15 KRT16 KRT17 KRT18 KRT19 KRT2 KRT222 KRT23 KRT3 KRT33B KRT5 KRT6A KRT6C KRT72 KRT73 KRT77 KRT78 KRT79 KRT8 KRT80 KRT86 KRT9 L1CAM LACTB LAPTM4B LDB1 LDHA LDHB LDLR LETMD1 LGALS7 LGI2 LIFR LIG3 LIN7A LIN7C LINGO1 LONP2 LRBA LRCH4 LRP1 LRP3 LRPPRC LRRC47 LRRC59 LRRC8A LRRFIP2 LRRN3 LRSAM1 LSAMP LSS LUC7L LUC7L2 LUC7L3 LY6H LYAR LYNX1 LYPD1 LYPLA2 LZTS1 MACF1 MACO1 MAGI3 MAP1A MAP1B MAP1LC3A MAP1LC3B MAP1S MAP2 MAP2K2 MAP4 MAP4K4 MAP6 MAP7 MAP7D1 MAPK8 MAPK8IP3 MAPRE1 MAPRE2 MAPRE3 MAPT MARCKS MARCKSL1 MARK1 MARK2 MARK3 MATR3 MCCC1 MCCC2 MCF2L2 MCTS1 MCU MDH1 MDH2 MDK MEAK7 MET MFF MIA3 MIB1 MICOS13 MICU1 MICU3 MINAR1 MINK1 MIPOL1 MMP15 MMP24 MMS19 MOAP1 MPG MPRIP MRPL14 MRPL15 MRPL16 MRPL22 MRPL30 MRPL33 MRPS12 MT-CO2 MTCH2 MTCL2 MTCL3 MTFR1L MTMR2 MTPN MTUS2 MTX2 MUC16 MVB12B MVK MVP MYCBP2 MYEF2 MYH10 MYH14 MYH9 MYL12A MYL12B MYL6 MYL6B MYO18A MYO1B MYO1C MYO5A MYO5C NACA NAGK NAP1L4 NAPA NAPB NARS1 NAV1 NBEA NCAM1 NCAM2 NCCRP1 NCKAP1 NCS1 NDRG4 NECAP1 NEDD4L NEFH NEFL NEFM NEGR1 NEMF NEO1 NES NEURL4 NF1 NF2 NGFR NHERF2 NIPSNAP1 NIPSNAP2 NLGN2 NLGN3 NLGN4X NME1-NME2 NMT1 NNT NOL12 NONO NOP16 NPDC1 NPEPPS NPM1 NPTN NRAS NRP1 NRP2 NRSN2 NRXN2 NSDHL NSF NSG1 NSG2 NSUN4 NTM NTRK2 NTRK3 NUCLEOLIN NUDC NUDT21 NUMA1 NUMB NUMBL OAT OCIAD1 OGA OGDH OGT OLA1 OPA1 OSBPL3 OSBPL6 OSBPL8 OTUB1 OXCT1 OXNAD1 OXSR1 P2RX3 P4HB PABPC1 PABPC4 PAFAH1B1 PAFAH1B2 PAFAH1B3 PAG1 PAICS PAK5 PALM PARK7 PARP1 PCBP1 PCBP2 PCDH1 PCDH17 PCDH18 PCDH19 PCDH8 PCDHA1 PCDHA12 PCDHA2 PCDHA4 PCDHA7 PCDHAC2 PCDHB10 PCDHB14 PCDHB15 PCDHB16 PCDHB2 PCDHB3 PCDHB5 PCDHB8 PCDHGA10 PCDHGA3 PCDHGA6 PCDHGB1 PCDHGB4 PCDHGB6 PCDHGC4 PCLO PCM1 PCMT1 PCNT PCSK1N PDCD6IP PDE4DIP PDGFD PDHA1 PDHB PDIA3 PDIA6 PEA15 PEBP1 PES1 PEX13 PEX5 PEX5L PFDN5 PFKL PFKM PFKP PFN1 PFN2 PGAM1 PGAM2 PGAM4 PGAM5 PGD PGK1 PGM2L1 PGRMC1 PHB1 PHB2 PHF6 PICK1 PIN1 PIP PIP4K2A PIP4P1 PITPNC1 PKM PKP1 PLCB1 PLCB3 PLCB4 PLCD3 PLCXD2 PLD3 PLEC PLEKHA5 PLEKHA6 PLEKHO1 PLPPR1 PLPPR3 PLXNA1 PLXNA2 PLXNA3 PLXNA4 PNMA2 PNMA8A PNPLA8 PODXL PODXL2 PON1 POTEE POTEF POTEI POTEJ PPFIA3 PPFIBP1 PPIA PPIB PPIG PPP1CA PPP1CB PPP1CC PPP1R9A PPP1R9B PPP2CA PPP2R1A PPP2R2A PPP2R5D PPP2R5E PPP3CA PRDX1 PRDX2 PRDX3 PRDX5 PRDX6 PREP PRICKLE2 PRKACA PRKACB PRKAG1 PRKAR1A PRKAR2A PRKAR2B PRKCE PRKDC PRKRA PRP4K PRPH PRPS1 PRRT2 PRSS1 PRUNE2 PSAP PSMC3 PSMC4 PSMC5 PSMC6 PSMD11 PSMD12 PSMD2 PSMD3 PSMD8 PTGES3 PTK7 PTN PTPN1 PTPRA PTPRD PTPRF PTPRG PTPRJ PTPRN PTPRN2 PTPRO PTPRR PTPRS PURA PURG PYGB PYGL RAB10 RAB11B RAB14 RAB15 RAB18 RAB1A RAB1B RAB21 RAB2A RAB2B RAB33A RAB33B RAB35 RAB39B RAB3A RAB3B RAB3C RAB3IP RAB4A RAB4B RAB5A RAB5B RAB5C RAB6A RAB6B RAB7A RAB8B RABL6 RAC1 RAC3 RAE1 RAI14 RALA RALBP1 RAN RANBP6 RAP1A RAP1B RAP1GDS1 RAP2C RAPGEF4 RARS1 RBBP6 RBFA RBM39 RBMX RBP1 RCN2 RDX REEP1 REPS1 RET RFTN1 RHEB RHOA RHOB RHOC RHOQ RIMS1 RIMS2 RMDN3 RNF130 RNF150 RNH1 ROBO1 ROBO2 RP9 RPL10 RPL10A RPL11 RPL12 RPL13 RPL13A RPL14 RPL15 RPL17 RPL18 RPL18A RPL19 RPL21 RPL22 RPL23 RPL23A RPL24 RPL26 RPL27 RPL27A RPL28 RPL29 RPL3 RPL30 RPL31 RPL32 RPL34 RPL35 RPL35A RPL36 RPL36A RPL36AL RPL37A RPL38 RPL4 RPL5 RPL6 RPL7 RPL7A RPL8 RPL9 RPLP0 RPLP1 RPLP2 RPN1 RPN2 RPS10 RPS11 RPS12 RPS13 RPS14 RPS15 RPS15A RPS16 RPS17 RPS18 RPS19 RPS2 RPS20 RPS23 RPS24 RPS25 RPS26 RPS27A RPS27L RPS28 RPS29 RPS3 RPS3A RPS4X RPS4Y1 RPS5 RPS6 RPS7 RPS8 RPS9 RPSA2 RPUSD3 RRAS2 RRP12 RSPO2 RTN1 RTN3 RTN4 RUFY3 RUVBL1 RUVBL2 RYR3 S100A8 S100A9 SAMM50 SAR1A SBF1 SBSN SCAF4 SCCPDH SCG2 SCN2A SCN3A SCN3B SCN8A SCN9A SCP2 SCRN1 SCYL2 SDCBP SDK1 SEC13 SEC16A SEC22B SEC31A SEMA4C SEMA4F SEMG1 SEMG2 SEPTIN11 SEPTIN3 SEPTIN5 SEPTIN6 SEPTIN7 SEPTIN9 SERINC1 SERPINB12 SERPINE2 SFPQ SFRP1 SFXN1 SFXN3 SGCE SGPL1 SH3GLB1 SHISA6 SHTN1 SKP1 SLC17A6 SLC18A3 SLC1A2 SLC22A17 SLC25A1 SLC25A11 SLC25A12 SLC25A13 SLC25A18 SLC25A22 SLC25A25 SLC25A3 SLC25A4 SLC25A5 SLC25A6 SLC2A14 SLC3A2 SLC43A2 SLC4A10 SLC4A7 SLC4A8 SLIT1 SLIT2 SLITRK1 SLITRK3 SLITRK4 SLX9 SMAP2 SMOC2 SMPD3 SNAP25 SNAP91 SNCA SNCG SNPH SNX12 SNX3 SOD1 SON SORBS1 SORBS2 SPHKAP SPINT2 SPRR1B SPRY4 SPTAN1 SPTBN1 SPTBN2 SRC SRCIN1 SREK1 SRGAP2 SRI SRP14 SRP9 SRPK2 SRRM1 SRRM2 SRSF11 SSBP1 ST13 ST7 STAU1 STAU2 STIP1 STMN1 STMN2 STOML2 STON2 STRAP STUB1 STX12 STX1A STX1B STX7 STXBP1 SUCLA2 SUCLG1 SUGP2 SUGT1 SULF2 SV2A SVIL SYBU SYN1 SYN3 SYNCRIP SYNE1 SYNGR3 SYNM SYP SYT1 SYT11 SYT13 SYT2 SYT3 SYT4 SYT5 SYT7 TAC1 TAGLN3 TANC2 TAOK1 TAOK2 TBC1D10B TBCB TCOF1 TCP1 TDRD6 TENM1 TENM3 TENM4 TF TFAM TFG TFRC TGFBR1 TGM3 THBS1 THSD7A THY1 TIMM50 TJP1 TKT TLN2 TMA16 TMCC1 TMCC2 TMCC3 TMED10 TMEFF1 TMEFF2 TMEM132A TMEM132E TMEM200A TMEM97 TMOD1 TMOD2 TMOD3 TMSB10 TMSB4X TNFRSF21 TNIK TNPO2 TOLLIP TOM1 TOMM70 TOP1 TPBGL TPI1 TPM1 TPM2 TPM3 TPM4 TPT1 TRAPPC14 TRAPPC5 TRIM2 TRIM21 TRIM28 TRIM3 TRIM71 TRIO TRMT10C TRMT61B TSG101 TSPYL5 TSR1 TTN TTYH3 TUBA1A TUBA1B TUBA4A TUBB TUBB1 TUBB2A TUBB2B TUBB3 TUBB4A TUBB4B TUBB6 TUFM TXN TYRO3 U2SURP UBA1 UBASH3B UBE2M UBE2N UBE4A UBR4 UBTF UCHL1 ULBP3 UNC5C UNK UQCRC2 USO1 USP27X USP5 USP9X VAMP2 VANGL2 VAPA VAPB VASP VAT1 VAT1L VCL VCP VDAC1 VDAC2 VDAC3 VGF VIM VMA21 VPS33B VPS35 VPS4A VTA1 WBP11 WDR1 WDR37 WDR47 WNK2 WWP2 XKR4 XKR7 XPNPEP1 XPR1 XRCC1 XRCC5 XRCC6 YARS1 YBX1 YME1L1 YWHAB YWHAE YWHAG YWHAH YWHAQ YWHAZ ZC2HC1A ZCCHC17 ZCCHC3 ZDHHC9 ZFHX3 ZNF593

Column: mmc10.xlsx-all_combined-Gene
Caption: S2 and S7, Data S5 and S6, and Tables S4, S5, S6, S7, S8, **S9**  Table S9. Interactor and non-interactor genes in the 19 individual IP and the 9 combined datasets, related to Figure 2
Genes (2451): A2M AARS1 ABAT ABCA1 ABCA13 ABCA3 ABI1 ABI2 ABLIM1 ABLIM2 ABLIM3 ABTB3 ACAA1 ACADM ACAT1 ACAT2 ACIN1 ACLY ACO2 ACOT7 ACOT8 ACOT9 ACOX3 ACP1 ACSL3 ACSL4 ACTA1 ACTB ACTBL2 ACTC1 ACTG1 ACTL6B ACTN1 ACTN2 ACTN4 ACTR10 ACTR1A ACTR1B ACTR2 ACTR3 ACTR3B ACVR1B ACVR2A ADAM10 ADAM12 ADAR ADARB1 ADCY8 ADD1 ADD2 ADD3 ADGRL1 ADGRL2 ADGRL3 ADH5 AFAP1 AFDN AFG3L2 AGAP1 AGAP3 AGK AGPS AGTPBP1 AHCY AHSA1 AIM2 AJM1 AK1 AKAP11 AKAP12 AKAP13 AKAP17A AKAP5 AKAP8L AKAP9 AKR1A1 AKR1B1 AKR1C1 AKR1C2 ALB ALCAM ALDH18A1 ALDH2 ALDH7A1 ALDOA ALDOB ALDOC ALK ALPL ALYREF AMPH ANK1 ANK2 ANK3 ANKFY1 ANKRD28 ANO2 ANP32A ANXA1 ANXA2 ANXA5 ANXA6 AP1M1 AP2A1 AP2A2 AP2B1 AP2M1 AP2S1 AP3B1 AP3B2 AP3D1 AP3M1 AP3S1 AP3S2 APC2 APLP1 APLP2 APMAP APOA1 APOB APOD APP APRT AQR ARAP1 ARCN1 ARF1 ARF3 ARF4 ARF5 ARF6 ARG1 ARGLU1 ARHGAP1 ARHGAP21 ARHGAP39 ARHGDIA ARHGEF11 ARHGEF12 ARHGEF7 ARID3A ARID3B ARL1 ARL14EP ARL3 ARL6IP1 ARL6IP4 ARL6IP5 ARL8A ARL8B ARMCX3 ARMCX4 ARPC1A ARPC2 ARPC3 ARPC4 ARPC5 ARPC5L ARVCF ASAP1 ASF1A ASF1B ASIC1 ASNS ASTN1 ATAD3A ATAD3B ATAD3C ATAD5 ATAT1 ATF7IP ATIC ATL1 ATP1A1 ATP1A2 ATP1A3 ATP1A4 ATP1B1 ATP1B3 ATP2A2 ATP2B1 ATP2B2 ATP2B3 ATP2B4 ATP2C1 ATP5F1A ATP5F1B ATP5F1C ATP5F1D ATP5IF1 ATP5ME ATP5MF ATP5MG ATP5PB ATP5PD ATP5PO ATP6AP1 ATP6AP2 ATP6V0A1 ATP6V0C ATP6V0D1 ATP6V1A ATP6V1B2 ATP6V1C1 ATP6V1D ATP6V1E1 ATP6V1F ATP6V1G1 ATP6V1G2 ATP6V1H ATP8A1 ATP8A2 ATP9A ATRX ATXN10 ATXN2L ATXN7L2 ATXN7L3 AUH AURKAIP1 AZGP1 B3GALT2 BACC1 BAIAP2 BANF1 BASP1 BAZ1B BBX BCAM BCAS2 BCAT1 BCKDHA BCKDHB BCKDK BCL2L2 BCLAF1 BCO1 BCR BDNF BIN1 BLMH BMPR2 BNC2 BPIFA1 BPIFB1 BRD9 BRINP3 BRK1 BRSK1 BRWD3 BSCL2 BSN BTBD1 BTBD10 BTBD17 BTBD2 BTF3L4 BTK BTN2A1 BUB3 BUD31 BZW1 C11orf98 C12orf57 C19orf53 C1QBP C1QC C1orf35 C2CD2L C2CD3 C3 C4A CACNA1B CACNA1E CACNA2D1 CACNA2D2 CACNA2D3 CACNB1 CACNB2 CACNB3 CACNB4 CADM1 CADM3 CALM1 CALM2 CALML3 CALML5 CALR CALU CAMK2A CAMK2B CAMK2D CAMK2G CAMKV CAMSAP2 CAMSAP3 CAND1 CANX CAP1 CAPN5 CAPNS1 CAPRIN1 CAPZA1 CAPZA2 CAPZB CARM1 CARMIL2 CARMIL3 CASK CASP14 CASP3 CAT CBARP CBX3 CBX5 CCAR2 CCDC124 CCDC137 CCDC59 CCDC6 CCDC8 CCDC86 CCDC88A CCDC88C CCDC91 CCN1 CCN2 CCNY CCP110 CCT2 CCT3 CCT4 CCT5 CCT6A CCT7 CCT8 CD200 CD47 CD59 CD81 CDC42 CDC42BPB CDC42BPG CDC50A CDC5L CDH2 CDK11B CDK12 CDK17 CDK5RAP2 CDSN CELF5 CELF6 CELSR3 CENPF CENPV CEP128 CEP131 CEP135 CEP170 CEP250 CEP350 CEP43 CEP57 CEP68 CEP85L CEP97 CETN2 CFAP410 CFL1 CFL2 CHAMP1 CHCHD3 CHCHD6 CHD3 CHD4 CHD5 CHD9 CHERP CHMP1A CHMP1B CHMP2A CHMP2B CHMP3 CHMP4A CHMP4B CHMP5 CHRNA3 CHRNB4 CHTOP CIRBP CISD3 CIT CKAP4 CKAP5 CKB CKMT1A CLASP1 CLASP2 CLIC1 CLIP1 CLIP2 CLIP4 CLK1 CLSTN3 CLTA CLTB CLTC CLU CMAS CMIP CMPK1 CMSS1 CNDP2 CNKSR2 CNN3 CNNM2 CNNM4 CNOT1 CNOT10 CNOT11 CNOT12 CNOT2 CNOT3 CNOT6 CNOT6L CNOT7 CNOT8 CNOT9 CNP CNR1 CNRIP1 CNTF CNTFR CNTN1 CNTN2 CNTNAP1 CNTNAP5 CNTROB COA4 COA5 COL26A1 COPA COPB1 COPG1 COPG2 COPS2 COPS3 COPS4 COPS5 COPS6 COPS7A COPS7B COPS8 CORO1A CORO1C CORO2A CORO2B CORO7 COTL1 COX4I1 COX5A COX6C CP CPA4 CPE CPEB4 CPNE3 CPSF6 CRABP1 CRABP2 CRACD CRBN CRIP2 CRIPT CRMP1 CRNKL1 CROCC CS CSNK1A1 CSNK1D CSNK1E CSNK1G1 CSNK1G2 CSNK1G3 CSNK2A1 CSNK2B CSTA CSTB CSTF2 CTBP1 CTNNA1 CTNNA2 CTNNB1 CTNNBL1 CTNND1 CTNND2 CTSD CTTN CUTA CWC15 CWC25 CXADR CXXC5 CYB5R3 CYC1 CYCS CYFIP1 CYFIP2 CYLD CYTH2 DAAM1 DAB2IP DACT3 DAPK1 DARS1 DBN1 DBT DCAF13 DCAF7 DCC DCD DCHS1 DCLK1 DCLK2 DCTN1 DCTN2 DCTN3 DCTN4 DCTN5 DCUN1D3 DCX DCXR DDAH1 DDAH2 DDB1 DDOST DDT DDX1 DDX17 DDX18 DDX21 DDX23 DDX28 DDX39A DDX39B DDX3X DDX3Y DDX41 DDX5 DDX50 DDX52 DDX56 DECR1 DECR2 DEFA3 DES DGKI DHCR7 DHRS7 DHX15 DHX29 DHX30 DHX9 DICER1 DIMT1 DISP2 DLAT DLD DLG1 DLG4 DLG5 DLST DMTN DNAH10 DNAH5 DNAJA1 DNAJA2 DNAJC13 DNAJC19 DNAJC6 DNAJC9 DNER DNM1 DNM1L DNM2 DNM3 DNTTIP2 DOCK11 DOCK6 DOCK7 DPM1 DPY30 DPYSL2 DPYSL3 DPYSL4 DPYSL5 DRC2 DSC1 DSC3 DSG1 DSP DST DSTN DTD1 DUSP11 DYNC1H1 DYNC1I2 DYNC1LI1 DYNC1LI2 DYNLL1 DYNLL2 DYNLRB1 DYNLT1 DYRK1A DYRK1B DZIP3 ECEL1 ECH1 ECHS1 ECM1 EDC4 EDIL3 EEF1A1 EEF1A2 EEF1B2 EEF1D EEF1G EEF2 EEIG2 EFCAB14 EFHD2 EFTUD2 EHD1 EHD3 EIF1AX EIF2B1 EIF2S1 EIF2S2 EIF2S3 EIF3D EIF3F EIF4A1 EIF4A2 EIF4A3 EIF5 EIF5A EIF5B ELAVL1 ELAVL2 ELAVL3 ELAVL4 ELOB ELOC ELOF1 EMD ENAH ENO1 ENO2 ENY2 EPB41 EPB41L1 EPB41L3 EPB41L4B EPB41L5 EPHA3 EPHA4 EPHA5 EPHA6 EPHA7 EPHA8 EPHB1 EPHB2 EPHB3 EPN2 EPRS1 EPS15L1 ERC1 ERC2 ERCC6 ERH ERI1 ERLIN1 ERLIN2 ERP29 ERP44 ESD ETFA EVL EWSR1 EZR FAAP100 FABP5 FADS2 FAF1 FAHD1 FAM167A FAM171A1 FAM171A2 FAM171B FAM76B FAM89A FAM89B FARP1 FARSA FARSB FASN FAT1 FAU FBL FBLL1 FBN2 FBXO41 FBXW11 FCF1 FDPS FGF13 FGFBP3 FH FHL1 FHOD3 FICD FILIP1L FKBP3 FKBP4 FLG FLG2 FLII FLNA FLNC FLOT1 FLOT2 FMN2 FMNL2 FMR1 FN3K FRAS1 FRG1 FRMD4A FRY FRYL FSCN1 FSD1 FSIP2 FTSJ3 FUBP1 FUOM FUS FUT7 FXR1 FXR2 FYN FYTTD1 G3BP2 GAB2 GABARAP GABARAPL1 GABARAPL2 GABBR1 GABBR2 GABRA3 GAK GANAB GAP43 GAPDH GAPDHS GAREM2 GAS2L3 GATAD2A GATAD2B GDAP1 GDAP1L1 GDI1 GDI2 GFRA1 GFRA2 GGA3 GGCT GGH GIT1 GIT2 GLB1 GLIPR2 GLO1 GLOD4 GLRX GLRX3 GLS GLUD1 GLUD2 GLYR1 GNA11 GNA12 GNA13 GNAI1 GNAI2 GNAI3 GNAL GNAO1 GNAQ GNAS GNAZ GNB1 GNB2 GNB4 GNG2 GNL2 GNL3 GNL3L GOLGA3 GOLGA4 GOLGA7 GOT2 GPATCH1 GPATCH2L GPATCH8 GPC1 GPC2 GPC4 GPC6 GPHN GPI GPRIN1 GPRIN3 GPS1 GPX1 GRAMD1A GRB2 GRHPR GRID1 GRIP1 GRK6 GRN GRPEL1 GRSF1 GSK3B GSN GSTP1 GTF2B GTF2E2 GTF2I GTPBP1 GTPBP4 GYG1 GYS1 H1-0 H1-10 H1-2 H1-3 H1-4 H1-5 H1-6 H2AC18 H2AC25 H2AC4 H2AC7 H2AJ H2AX H2AZ1 H2BC11 H2BC12 H2BC15 H2BC3 H3-3A H3-4 H3-7 H3C1 H3C15 H4C1 HACD3 HADHA HADHB HAL HBA1 HBB HCN2 HCN3 HCN4 HDAC1 HDAC2 HECA HECTD1 HECTD4 HERC1 HERC2 HGS HIBCH HINT1 HIP1 HIP1R HK1 HLA-A HLA-B HLA-C HM13 HMGA1 HMGB1 HMGCR HMGCS1 HNRNPA0 HNRNPA1 HNRNPA2B1 HNRNPA3 HNRNPAB HNRNPC HNRNPD HNRNPDL HNRNPF HNRNPH1 HNRNPH2 HNRNPH3 HNRNPK HNRNPL HNRNPM HNRNPR HNRNPU HNRNPUL1 HNRNPUL2 HP HP1BP3 HPX HRAS HRG HRNR HS6ST1 HS6ST2 HSBP1 HSD17B10 HSD17B12 HSD17B4 HSDL1 HSP90AA1 HSP90AB1 HSP90B1 HSPA12A HSPA1A HSPA2 HSPA4 HSPA4L HSPA5 HSPA8 HSPA9 HSPB1 HSPD1 HSPE1 HSPE1-MOB4 HSPH1 HUWE1 HYOU1 IARS1 ICA1 ICA1L ID4 IDH1 IDH2 IFFO1 IFI16 IFIT3 IFNGR1 IGF1R IGF2 IGF2BP1 IGF2BP2 IGF2BP3 IGFBP3 IGFBP5 IGLL5 IGLON5 IGSF3 IGSF8 IK IL1RAP IL6ST ILF2 ILF3 IMMT IMPDH2 INA INPP5E INPP5F INS INTS2 IPO5 IQSEC1 IQSEC2 IRGQ ISL1 ISL2 ISLR2 IST1 ITFG1 ITGB1 ITM2B ITM2C ITPR3 ITSN2 JAK1 JAKMIP1 JAKMIP2 JAKMIP3 JPH1 JPH3 JPT1 JUP KALRN KARS1 KAT2A KAT2B KCNH2 KCTD10 KCTD12 KCTD16 KCTD20 KCTD7 KCTD8 KHDRBS1 KHDRBS2 KHDRBS3 KHSRP KIAA1217 KIAA1549 KIDINS220 KIF21A KIF21B KIF26A KIF2A KIF3A KIF5A KIF5B KIF5C KIF7 KIFAP3 KIRREL3 KLC2 KLF12 KLF16 KLHDC10 KLHL26 KLHL42 KNTC1 KPLCE KPNA1 KPNA2 KPNA3 KPNA4 KPNA5 KPNA6 KPNB1 KPRP KRAS KRT1 KRT10 KRT13 KRT14 KRT15 KRT16 KRT17 KRT18 KRT19 KRT2 KRT20 KRT222 KRT23 KRT3 KRT31 KRT33B KRT34 KRT36 KRT4 KRT5 KRT6A KRT6B KRT6C KRT72 KRT73 KRT77 KRT78 KRT79 KRT8 KRT80 KRT83 KRT84 KRT85 KRT86 KRT9 KRTAP2-1 KSR2 KTN1 L1CAM LACRT LACTB LAMP1 LAMTOR1 LAMTOR3 LAPTM4B LARP1 LAS1L LASP1 LCN1 LDB1 LDHA LDHB LDLR LEMD2 LETM1 LETMD1 LGALS7 LGI2 LIFR LIG3 LIMA1 LIMCH1 LIN28A LIN7A LIN7C LINGO1 LIX1L LLGL1 LLPH LMNB1 LMNB2 LMO7 LNPEP LONP1 LONP2 LRBA LRCH2 LRCH4 LRP1 LRP3 LRPPRC LRRC47 LRRC49 LRRC59 LRRC8A LRRFIP1 LRRFIP2 LRRN3 LRSAM1 LSAMP LSM12 LSM14B LSM2 LSM3 LSM4 LSM6 LSM8 LSS LTF LTV1 LUC7L LUC7L2 LUC7L3 LY6H LYAR LYN LYNX1 LYPD1 LYPLA2 LYZ LZTS1 LZTS2 MACF1 MACIR MACO1 MACROH2A1 MACROH2A2 MAGED2 MAGEH1 MAGI3 MAGOHB MAP1A MAP1B MAP1LC3A MAP1LC3B MAP1S MAP2 MAP2K2 MAP3K20 MAP3K4 MAP3K7 MAP4 MAP4K4 MAP6 MAP7 MAP7D1 MAP9 MAPK8 MAPK8IP1 MAPK8IP2 MAPK8IP3 MAPRE1 MAPRE2 MAPRE3 MAPT MARCKS MARCKSL1 MARK1 MARK2 MARK3 MAST1 MAST2 MATN2 MATR3 MAZ MBD3 MCCC1 MCCC2 MCF2L2 MCRS1 MCTP2 MCTS1 MCU MDGA1 MDH1 MDH2 MDK MEAK7 MECP2 MED12L MED19 MEF2C MET METTL17 MFAP1 MFF MGST3 MIA3 MIB1 MICAL3 MICOS13 MICU1 MICU3 MINAR1 MINK1 MIPOL1 MMP15 MMP24 MMS19 MOAP1 MPG MPRIP MRPL14 MRPL15 MRPL16 MRPL22 MRPL30 MRPL33 MRPL34 MRPL40 MRPL46 MRPL48 MRPS11 MRPS12 MRPS15 MRPS7 MSANTD4 MSI1 MSI2 MT-CO2 MTA1 MTA2 MTA3 MTCH2 MTCL2 MTCL3 MTFR1L MTMR2 MTPN MTRFR MTUS2 MTX2 MUC16 MVB12B MVK MVP MYCBP2 MYEF2 MYH10 MYH11 MYH13 MYH14 MYH2 MYH7B MYH9 MYL12A MYL12B MYL6 MYL6B MYL9 MYO18A MYO1B MYO1C MYO1D MYO5A MYO5B MYO5C MYO6 MYO9A NACA NAGK NAP1L1 NAP1L4 NAPA NAPB NARS1 NASP NAT10 NAV1 NAV2 NAV3 NBEA NCAM1 NCAM2 NCBP2AS2 NCCRP1 NCKAP1 NCOA5 NCOA7 NCS1 NDEL1 NDRG4 NDUFS4 NDUFS5 NDUFS7 NEB NECAB2 NECAP1 NEDD4L NEFH NEFL NEFM NEGR1 NEMF NEO1 NES NEURL4 NEUROG2 NF1 NF2 NFKBIL1 NGFR NHERF2 NHSL3 NIFK NIPSNAP1 NIPSNAP2 NKAP NKTR NLGN2 NLGN3 NLGN4X NME1 NME1-NME2 NMT1 NNT NOL12 NOL6 NOL9 NOLC1 NOM1 NONO NOP16 NOP53 NOP56 NOP58 NOVA2 NPDC1 NPEPPS NPM1 NPTN NRAS NRP1 NRP2 NRSN2 NRXN2 NSD2 NSDHL NSF NSG1 NSG2 NSUN4 NSUN5 NTM NTPCR NTRK2 NTRK3 NUCKS1 NUCLEOLIN NUDC NUDT16L1 NUDT21 NUFIP2 NUMA1 NUMB NUMBL NUP153 NUP88 NUSAP1 NUTF2 NVL OAT OCIAD1 ODF2 OGA OGDH OGT OLA1 ONECUT3 OPA1 OSBPL3 OSBPL6 OSBPL8 OTUB1 OXCT1 OXNAD1 OXSR1 P2RX3 P4HB PA2G4 PABPC1 PABPC1L2A PABPC4 PAFAH1B1 PAFAH1B2 PAFAH1B3 PAG1 PAICS PAK1IP1 PAK2 PAK3 PAK5 PALM PALM2AKAP2 PANX1 PAPSS1 PARK7 PARP1 PCBP1 PCBP2 PCDH1 PCDH17 PCDH18 PCDH19 PCDH8 PCDHA1 PCDHA10 PCDHA11 PCDHA12 PCDHA2 PCDHA4 PCDHA6 PCDHA7 PCDHA8 PCDHAC1 PCDHAC2 PCDHB10 PCDHB14 PCDHB15 PCDHB16 PCDHB2 PCDHB3 PCDHB5 PCDHB7 PCDHB8 PCDHGA10 PCDHGA3 PCDHGA6 PCDHGB1 PCDHGB2 PCDHGB3 PCDHGB4 PCDHGB5 PCDHGB6 PCDHGB7 PCDHGC4 PCLO PCM1 PCMT1 PCNA PCNT PCSK1N PDCD6IP PDE4B PDE4DIP PDGFD PDHA1 PDHB PDIA3 PDIA6 PDZD11 PEA15 PEAK1 PEBP1 PELP1 PES1 PEX13 PEX14 PEX5 PEX5L PFDN5 PFDN6 PFKL PFKM PFKP PFN1 PFN2 PGAM1 PGAM2 PGAM4 PGAM5 PGD PGK1 PGLS PGM2L1 PGRMC1 PHB1 PHB2 PHC2 PHF5A PHF6 PHGDH PHLDB1 PI4KA PICALM PICK1 PIDD1 PIGR PIMREG PIN1 PIP PIP4K2A PIP4K2B PIP4P1 PITPNC1 PKHD1 PKM PKP1 PKP4 PLBD2 PLCB1 PLCB3 PLCB4 PLCD3 PLCXD2 PLD3 PLEC PLEKHA5 PLEKHA6 PLEKHO1 PLPPR1 PLPPR3 PLXNA1 PLXNA2 PLXNA3 PLXNA4 PMEL PNMA1 PNMA2 PNMA8A PNN PNPLA8 PODXL PODXL2 POLDIP3 POM121 POM121C PON1 POTEE POTEF POTEI POTEJ POU3F2 PPA1 PPFIA1 PPFIA2 PPFIA3 PPFIBP1 PPIA PPIB PPIG PPIP5K1 PPIP5K2 PPM1D PPM1E PPP1CA PPP1CB PPP1CC PPP1R12A PPP1R12B PPP1R12C PPP1R18 PPP1R7 PPP1R9A PPP1R9B PPP2CA PPP2CB PPP2R1A PPP2R2A PPP2R5C PPP2R5D PPP2R5E PPP3CA PPP3CC PPP4R1 PPP6C PPP6R2 PQBP1 PRCC PRDX1 PRDX2 PRDX3 PRDX5 PRDX6 PREP PRICKLE2 PRKACA PRKACB PRKAG1 PRKAR1A PRKAR2A PRKAR2B PRKCE PRKCI PRKDC PRKG2 PRKRA PRMT1 PRMT5 PRP4K PRPF19 PRPF3 PRPF31 PRPF4 PRPF40A PRPF6 PRPF8 PRPH PRPS1 PRR11 PRR3 PRR36 PRRC2A PRRT2 PRSS1 PRSS23 PRUNE2 PSAP PSD PSD2 PSIP1 PSMA2 PSMA6 PSMA7 PSMB5 PSMB6 PSMC1 PSMC2 PSMC3 PSMC4 PSMC5 PSMC6 PSMD1 PSMD11 PSMD12 PSMD13 PSMD14 PSMD2 PSMD3 PSMD4 PSMD6 PSMD7 PSMD8 PSPC1 PTBP1 PTBP2 PTBP3 PTDSS1 PTGES3 PTK7 PTMS PTN PTPN1 PTPN13 PTPRA PTPRD PTPRF PTPRG PTPRJ PTPRN PTPRN2 PTPRO PTPRR PTPRS PUF60 PUM1 PURA PURG PWP1 PXDN PYGB PYGL PYGM RAB10 RAB11B RAB11FIP2 RAB13 RAB14 RAB15 RAB18 RAB1A RAB1B RAB21 RAB2A RAB2B RAB33A RAB33B RAB35 RAB39B RAB3A RAB3B RAB3C RAB3D RAB3IP RAB4A RAB4B RAB5A RAB5B RAB5C RAB6A RAB6B RAB6C RAB7A RAB8A RAB8B RABL6 RAC1 RAC3 RACK1 RAD23A RAE1 RAI14 RALA RALB RALBP1 RALY RAN RANBP1 RANBP6 RAP1A RAP1B RAP1GDS1 RAP2C RAPGEF4 RARS1 RASAL2 RAVER1 RBBP4 RBBP6 RBBP7 RBFA RBFOX2 RBIS RBM12B RBM14 RBM17 RBM22 RBM23 RBM25 RBM27 RBM28 RBM39 RBM45 RBM6 RBMS1 RBMX RBMXL1 RBP1 RCN1 RCN2 RDX REEP1 REEP4 REEP5 REPS1 RERE RET RFTN1 RHEB RHOA RHOB RHOC RHOG RHOQ RHOT1 RIMS2 RIMS3 RIMS4 RIOK1 RIOX1 RMDN3 RNF130 RNF150 RNF220 RNH1 RNPS1 RO60 ROBO1 ROBO2 RP9 RPA1 RPA2 RPL10 RPL10A RPL11 RPL12 RPL13 RPL13A RPL14 RPL15 RPL17 RPL18 RPL18A RPL19 RPL21 RPL22 RPL23 RPL23A RPL24 RPL26 RPL26L1 RPL27 RPL27A RPL28 RPL29 RPL3 RPL30 RPL31 RPL32 RPL34 RPL35 RPL35A RPL36 RPL36A RPL36AL RPL37A RPL38 RPL39 RPL3L RPL4 RPL5 RPL6 RPL7 RPL7A RPL7L1 RPL8 RPL9 RPLP0 RPLP1 RPLP2 RPN1 RPN2 RPS10 RPS11 RPS12 RPS13 RPS14 RPS15 RPS15A RPS16 RPS17 RPS18 RPS19 RPS19BP1 RPS2 RPS20 RPS23 RPS24 RPS25 RPS26 RPS27 RPS27A RPS27L RPS28 RPS29 RPS3 RPS3A RPS4X RPS4Y1 RPS5 RPS6 RPS7 RPS8 RPS9 RPSA RPSA2 RPUSD3 RRAS2 RRP1 RRP12 RRP1B RRP36 RRP7A RRS1 RSBN1 RSBN1L RSL24D1 RSPO2 RTCB RTN1 RTN3 RTN4 RTN4RL2 RTRAF RUFY3 RUNX1T1 RUVBL1 RUVBL2 RYR3 S100A11 S100A7 S100A8 S100A9 SAFB SAFB2 SALL1 SALL2 SALL3 SAMD1 SAMHD1 SAMM50 SANBR SAR1A SARM1 SART1 SBF1 SBSN SCAF1 SCAF4 SCAI SCAPER SCCPDH SCG2 SCN2A SCN3A SCN3B SCN5A SCN8A SCN9A SCP2 SCRN1 SCUBE1 SCUBE3 SCYL2 SDAD1 SDCBP SDK1 SEC13 SEC16A SEC22B SEC23A SEC24C SEC31A SEC63 SELENOH SEMA4C SEMA4F SEMG1 SEMG2 SENP3 SEPTIN11 SEPTIN3 SEPTIN5 SEPTIN6 SEPTIN7 SEPTIN9 SERBP1 SERINC1 SERPINB12 SERPINB3 SERPINB8 SERPINE2 SERPINH1 SESTD1 SET SETDB1 SETSIP SF3A1 SF3A2 SF3A3 SF3B1 SF3B2 SF3B3 SF3B4 SF3B5 SF3B6 SFPQ SFRP1 SFSWAP SFXN1 SFXN3 SGCE SGF29 SGPL1 SH2B1 SH3BGRL2 SH3BGRL3 SH3GLB1 SHISA6 SHMT2 SHTN1 SINHCAF SIPA1L2 SIPA1L3 SKP1 SLC17A6 SLC18A3 SLC1A2 SLC22A17 SLC25A1 SLC25A11 SLC25A12 SLC25A13 SLC25A18 SLC25A22 SLC25A25 SLC25A3 SLC25A4 SLC25A5 SLC25A6 SLC2A1 SLC2A14 SLC2A3 SLC30A1 SLC3A2 SLC43A2 SLC4A10 SLC4A4 SLC4A7 SLC4A8 SLC9A6 SLC9A7 SLIT1 SLIT2 SLITRK1 SLITRK3 SLITRK4 SLK SLPI SLTM SLX9 SMAP2 SMARCA4 SMARCA5 SMC3 SMNDC1 SMOC2 SMPD3 SMU1 SNAP25 SNAP91 SNCA SNCB SNCG SNPH SNRNP200 SNRNP40 SNRPA1 SNRPB SNRPB2 SNRPD1 SNRPD2 SNRPD3 SNRPE SNRPF SNU13 SNW1 SNX12 SNX3 SOD1 SON SORBS1 SORBS2 SOS1 SPATA2 SPATA31H1 SPECC1 SPECC1L SPHKAP SPINT2 SPIRE1 SPOCK1 SPOCK3 SPON1 SPRR1B SPRY4 SPTAN1 SPTBN1 SPTBN2 SPTBN4 SPTBN5 SRC SRCIN1 SREK1 SRGAP1 SRGAP2 SRI SRP14 SRP9 SRPK2 SRRM1 SRRM2 SRRM4 SRRT SRSF1 SRSF10 SRSF11 SRSF2 SRSF3 SRSF5 SRSF6 SRSF7 SRSF9 SSB SSBP1 SSBP3 SSBP4 SSH1 SSR4 SSRP1 ST13 ST7 STAMBP STAU1 STAU2 STIP1 STMN1 STMN2 STOM STOML2 STON2 STRAP STRBP STT3B STUB1 STX12 STX1A STX1B STX7 STXBP1 SUB1 SUCLA2 SUCLG1 SUGP2 SUGT1 SULF2 SUN2 SUPT16H SUPT20H SUPT3H SUPT7L SV2A SVIL SYBU SYN1 SYN2 SYN3 SYNCRIP SYNE1 SYNE2 SYNGR3 SYNM SYP SYT1 SYT11 SYT13 SYT2 SYT3 SYT4 SYT5 SYT7 TAB1 TAB2 TAC1 TADA1 TADA2B TADA3 TAF10 TAF12 TAF15 TAF2 TAF3 TAF5L TAF6 TAF6L TAF9 TAF9B TAGLN2 TAGLN3 TANC2 TAOK1 TAOK2 TARDBP TBC1D10B TBC1D19 TBC1D24 TBCA TBCB TCOF1 TCP1 TDRD6 TECR TENM1 TENM3 TENM4 TEX10 TEX15 TF TFAM TFB1M TFE3 TFG TFPI2 TFRC TGFBI TGFBR1 TGM3 THBS1 THOC2 THOC3 THOC5 THRAP3 THSD7A THY1 THYN1 TIMM50 TJP1 TKT TLN2 TLR7 TMA16 TMCC1 TMCC2 TMCC3 TMED10 TMED9 TMEFF1 TMEFF2 TMEM132A TMEM132E TMEM200A TMEM97 TMOD1 TMOD2 TMOD3 TMPO TMSB10 TMSB4X TNFRSF10B TNFRSF21 TNIK TNPO2 TOLLIP TOM1 TOMM70 TOP1 TOP2A TOP2B TP53BP1 TP53INP2 TPBGL TPD52L2 TPGS1 TPI1 TPM1 TPM2 TPM3 TPM4 TPT1 TRA2A TRA2B TRAF3 TRAF7 TRAP1 TRAPPC14 TRAPPC5 TRIM2 TRIM21 TRIM23 TRIM28 TRIM3 TRIM46 TRIM71 TRIO TRIOBP TRMT10C TRMT112 TRMT61B TRPC5 TRRAP TSC1 TSC2 TSG101 TSLIG3A TSPYL5 TSR1 TTN TTR TTYH3 TUBA1A TUBA1B TUBA1C TUBA4A TUBAL3 TUBB TUBB1 TUBB2A TUBB2B TUBB3 TUBB4A TUBB4B TUBB6 TUBG1 TUFM TWF1 TWF2 TXN TYRO3 U2AF1 U2AF2 U2SURP UBA1 UBAP2L UBASH3B UBE2M UBE2N UBE2V1 UBE4A UBQLN2 UBR4 UBTF UCHL1 ULBP3 UNC13A UNC13B UNC5C UNK UPF1 UPF2 UPF3B UQCRC2 UQCRQ URB1 USO1 USP22 USP27X USP5 USP9X UTP11 UTP14A UTP3 VAMP2 VANGL2 VAPA VAPB VASP VAT1 VAT1L VBP1 VCAN VCL VCP VCPIP1 VDAC1 VDAC2 VDAC3 VGF VIM VMA21 VPS28 VPS33B VPS35 VPS4A VPS4B VTA1 WARS1 WASF1 WASF3 WASHC2A WBP11 WDR1 WDR11 WDR18 WDR37 WDR47 WDR5 WDR77 WNK2 WWC3 WWP2 XKR4 XKR7 XPNPEP1 XPR1 XRCC1 XRCC5 XRCC6 YARS1 YBX1 YBX3 YES1 YLPM1 YME1L1 YTHDC1 YWHAB YWHAE YWHAG YWHAH YWHAQ YWHAZ ZBTB10 ZBTB43 ZBTB9 ZC2HC1A ZC3H18 ZCCHC17 ZCCHC3 ZDHHC9 ZFHX3 ZFR ZNF114 ZNF189 ZNF207 ZNF22 ZNF300 ZNF326 ZNF444 ZNF512 ZNF575 ZNF593 ZNF608 ZNF609 ZNF627 ZNF638 ZNF660 ZNF664 ZNF696 ZNF706 ZNF768 ZNF771 ZNF787

Column: mmc6.xlsx-IP-MS_Summary-Index_protein; mmc6.xlsx-Interaction_Annotations-Index_protein; mmc8.xlsx-Forward_IPs-Bait; mmc8.xlsx-Reverse_IPs-Interactor
Caption: index proteins enriched at a median FDR of 8.2e-4 (Figures 2A, 2B, S2A, S2B; **Tables S5**)  Table S5. Overview of the 19 IP-MS experiments that passed QC, related to Figure 2
Genes (6): CACNA1C CUL3 HCN1 RIMS1 SYNGAP1 TCF4
